Paper: PMC11781717
Gene lists read by software from the paper's tables and supplementary files (Rummagene). Names were converted to human gene symbols, whatever the organism studied; row order is not kept.

Column: pone.0318559.s005.docx-5-Code
Genes (7): GPANK1, C6orf47, MSH5, BAG6, PRB3, CLIC1, WHR1
